Paper: PMC11228499 (part 1 of 2)
Source: Rummagene, which extracts columns of genes from supplementary tables. Genes are given as human symbols even where the study used another organism, and not in the table's order.

Column: pnas.2317673121.sd02.xlsx-Mitocarta-Gene
Genes (1120): ACSM2A, COQ6, FAHD1, LYPLAL1, GLS2, MACROD1, ACO2, RPIA, SDHC, CYP11B2, PHB1, RHOT1, AKAP10, ACAA1, TRIAP1, MIX23, MIGA1, FDX1, IFI27, MTHFD1L, TOMM20L, NDUFS2, ACLY, ATP5F1B, NDUFV1, NDUFA9, AKR1B10, THNSL1, ECHDC1, PDSS2, PRDX3, SLC25A39, TOP3A, SMIM8, DUS2, PGAM5, CCDC51, TCAIM, NIPSNAP1, GLUD1, DNLZ, MRPL57, CCDC90B, UQCRC2, ARG2, MRPS6, MRPL32, LDHD, ECI1, FASTKD3, BNIP3, MUTYH, COX5B, SND1, MRPS23, MTERF4, GCAT, TSTD3P, NT5DC2, KMO, COX16, ACSL1, GHITM, GPX1, MRPS2, COXFA4L3, PRDX2, CYC1, HINT3, MRPL20, PCBD2, PRXL2A, PDK1, ACADM, NDUFA2, GSTK1, MRPL33, DUT, TIMM13, IDI1, ACSM2B, MRPL12, ABCD3, EHHADH, DGLUCY, DMAC2, COX8C, COX10, PARK7, LYRM4, RMDN1, MPV17L2, IDH3A, RIDA, MRPL19, CLPB, PYCR1, TMEM126B, GCDH, PTCD1, MRPL2, SDHD, FIS1, ATPSCKMT, FHIT, IDE, NDUFAB1, PPM1K, COQ5, COX6B1, NDUFA12, AIFM3, SFXN1, MTX1, C8orf82, MRPL18, UQCC4, GFM1, ACOT9, TEFM, LYRM9, MRPS30, GARS1, COX4I2, SHMT2, MRPL36, TIMM8A, HSD17B10, CPT1C, ARMC10, HADH, MRPS11, APOO, AGPAT4, SDHAF4, MTRF1L, MRPS16, PUS1, NDUFB7, SURF1, ARMCX2, NDUFA6, CHCHD2, SLC25A40, NDUFAF7, MTX3, THEM5, SAMM50, UNG, WARS2, TSFM, NDUFB8, SLC25A14, MGST3, SDHAF2, MIPEP, METTL17, KARS1, PAICS, ACAD9, POLQ, DNAJC19, TMEM14C, HIBADH, ECSIT, SPRYD4, FDX2, COX6A1, MRPS31, NLRX1, ATP5MC2, COX19, TOMM6, SLC8B1, COX14, PPOX, MRRF, SLC25A3, SLC25A23, TIMM21, COX7C, ABCB10, NDUFV2, MCCC1, FASTKD5, COA5, GRPEL2, CLYBL, ISOC2, ACSF3, VDAC1, ALDH4A1, CROT, YRDC, TK2, DHTKD1, COX6C, PDK4, SLC25A6, SLC25A21, NADK2, ERAL1, OTC, NDUFA7, SLC25A15, PGS1, TOMM5, ETFRF1, MTARC1, NTHL1, PRELID3A, ECHS1, HCCS, MGST1, SLC25A18, PINK1, OXSM, SLC25A31, ETFA, MTARC2, MRPL51, HMGCS2, NDUFB11, VWA8, TACO1, MTHFD2, CPOX, BCS1L, MRPS7, ABCB7, COMT, GLRX2, ACOT2, OXCT2, ADCK2, MCUR1, ACAD8, UQCRC1, TRIT1, HDHD3, FKBP10, UCP3, TIMM17B, CMPK2, SLC25A30, YBEY, PMAIP1, AK2, SLC25A19, BCL2L13, NDUFAF1, ELAC2, MARS2, MCEE, METTL8, AKAP1, COX17, TUFM, AGXT, NUDT5, PRELID2, MIMS1, RECQL4, SLC25A46, PET117, LIAS, NDUFA1, MRPS17, SLC25A5, PANK2, ACOD1, LETM1, CHCHD4, MPC1, CASP8, ACAA2, ALKBH7, ALDH1L2, MRPL40, PNPLA8, POLRMT, COX5A, PRDX5, UQCRH, ACSS3, UCP2, SLC25A45, ACOT11, ACCS, COASY, HSPA9, ALAS1, FARS2, HIGD2A, PDE12, MTCH1, ATP5MC1, CASP3, TOMM20, MICU1, ABAT, COQ10B, COX7A2, NBR1, MICOS13, PDP1, AK4, MRPL28, SARS2, SELENOO, GLRX5, OSGEPL1, NME6, SUGCT, TIMMDC1, ABCD1, TRAP1, MTFR1L, OCIAD1, GLS, MPC1L, MTX2, NDUFAF5, MMAB, SCO2, SDHA, ADCY10, PDSS1, GDAP1, NUDT9, PDK2, HAGH, MTIF3, MIMS2, TRMT5, PARS2, LDHAL6B, PC, TXN2, NGRN, HSD17B4, ISCA1, ACOT7, STYXL1, TIMM50, DNAJC4, BCL2L1, OXCT1, HINT1, PCK2, NUDT19, HDHD5, RTL10, BCL2A1, SCP2, MRPL17, TMEM177, SLC25A1, AARS2, RBFA, COX18, MRPL39, NOCT, MCAT, NDUFS1, SYNJ2BP, GTPBP6, ABCA9, CHPT1, HSDL1, ETFB, ATP5PO, MRPL35, AMACR, CYP24A1, SPTLC2, MTFR1, TXNRD2, CCDC127, PRELID1, MRPL47, DMAC2L, APEX1, TMEM11, PTRH2, ATP5MF, MRPS33, RMND1, MRM3, GUK1, BOLA3, TOMM34, AUH, MTFP1, COXFA4, ALDH6A1, GATD3, SDHAF1, NEU4, ARF5, SLC25A27, SCO1, CLPX, ADHFE1, TOMM40, MTO1, GPD2, COX20, CHCHD7, RHOT2, ACSM1, SLC25A20, GADD45GIP1, BCO2, GSTZ1, SDHB, CMC4, MRPS18C, HMGCL, C15orf61, MAIP1, ARL2, NOA1, UQCR10, VARS2, HTRA2, CASP9, NDUFA3, ANTKMT, DLAT, TFB2M, FBXL4, TIMM44, TOMM7, HSDL2, CKMT1B, TIMCC, UQCC2, PHYH, GUF1, SPR, MRPL3, MTG1, PLSCR3, DCXR, CYP11B1, COQ4, BNIP3L, ACACB, MRPS34, AGMAT, HEBP1, SLC25A16, COA4, DTYMK, SUCLA2, SLIRP, TMLHE, MSRB3, SERHL2, TIMM8B, ABHD10, HEMK1, MISO1, PRKACA, DBT, ADCK5, AK3, PRDX4, TWNK, CYP27B1, ECH1, ACP6, FUNDC1, MCCC2, ATP5F1A, TFB1M, ALDH1B1, MRPL48, SNAP29, KGD4, STX17, CLPP, MRPL4, CS, PIGBOS1, SPATA19, PAM16, MRS2, MICU2, DCAKD, ATP5MC3, MARCHF5, ACAD11, COA6, NT5DC3, MRPL44, ABCB8, NMNAT3, MRPL23, TMEM70, DAP3, DMAC1, MPC2, GOT2, C6orf136, MTERF1, NSUN4, AGPAT5, SFXN4, CISD3, NIT2, MRPS14, LAP3, FTMT, HIBCH, NDUFB5, CYB5R3, SLC25A38, SUPV3L1, COX7A1, NIPSNAP2, PLD6, TMEM126A, HSPD1, MECR, L2HGDH, HARS2, ME2, PRSS35, CA5B, COQ7, PHB2, MRPL50, APOOL, MYO19, ATPAF2, MAOB, IDH3B, EXOG, ARMCX6, ALDH3A2, ACOT13, NDUFS5, MIGA2, QRSL1, ATP5MK, PTCD3, COQ8B, NDUFA5, COQ2, OXA1L, UQCC3, GLUD2, PTRH1, SLC25A33, HOGA1, ATAD3B, CKMT1A, MRPL14, COX7B, FAHD2A, MTHFD2L, NT5M, SLC25A11, COA7, SOD1, MAOA, ANGEL2, MRM1, TIMM9, IMMP2L, AURKAIP1, CYB5B, BCKDK, MRPL30, IVD, MMUT, MFN1, LARS2, DHRS1, SARDH, MRPL16, CA5A, LYRM1, AFG1L, FDPS, NDUFS3, FKBP8, FMC1, LIPT2, NDUFA13, MICOS10, DBI, TMEM65, MRPL43, MSRB2, RSAD1, METTL5, LYPLA1, TMEM186, OSBPL1A, GPX4, MMAA, TOMM40L, PET100, MRPS25, DGUOK, COX4I1, MRPS12, GTPBP3, NDUFV3, TRUB2, ADCK1, RAB24, EARS2, VPS13D, BOK, CMC2, YME1L1, RDH13, SLC25A4, PRELID3B, OGG1, UQCR11, SERAC1, RMDN3, DARS2, TARS2, SLC25A22, GPAT2, HPDL, TRMT61B, MFN2, MRPS18B, PTPMT1, PISD, CISD1, MRPS9, MRPL45, IBA57, NUBPL, CYCS, MRPL52, OGDHL, PMPCB, DNAJC11, NDUFC1, TMEM143, GLYAT, GCSH, NDUFB10, AGXT2, D2HGDH, NIF3L1, SLC25A36, FASN, PTGES2, EXD2, COX6A2, HSD17B8, MRPL49, ATP5IF1, CPT1A, SETD9, NDUFS6, AIFM2, UQCRFS1, PXMP4, FASTK, CKMT2, NME4, MTHFS, C1QBP, SLC25A10, DHRS7B, NUDT2, STOM, FLAD1, MRPL9, BOLA1, DNA2, IARS2, MSRA, MRPL27, PIF1, ATAD1, HADHA, TRMT2B, TSTD1, NDUFAF4, MRPL38, SPHKAP, GFER, DHX30, SLC25A42, IMMT, BAD, HSPE1, RFK, MTRES1, HINT2, IDH2, SLC25A28, COQ9, BCKDHA, PPIF, GSR, ALDH2, TRMU, FECH, METAP1D, UCP1, SPIRE1, SMDT1, MYG1, PRIMPOL, POLDIP2, NME3, RCC1L, VDAC3, CHDH, MRPS10, PITRM1, STARD7, ATAD3A, SPG7, ECI2, QDPR, COA3, PDE2A, NUDT8, LACTB, MCUB, ATP5MG, COX7B2, BCAT2, ISCA2, COA1, PRODH, MTRFR, NUDT6, CARS2, COX15, MTFMT, MPST, MRPL24, CBR4, OMA1, MICU3, AADAT, SLC25A53, SDR39U1, BCL2L10, LDHB, TOMM70, ABHD11, SLC25A37, BCL2L11, BAX, SFXN5, ATP5F1E, SMIM20, MTCH2, PDHA1, SIRT3, C5orf63, SLC25A43, FASTKD1, SLC25A13, ACAT1, BID, MRPL10, PCCA, TIMM23, COX11, FASTKD2, ALDH9A1, PTCD2, GATB, CSKMT, DHRS4, MRM2, STOML2, TOMM22, CRAT, SLC25A34, HAO2, CBR3, MCL1, OGDH, NDUFB6, C2orf69, SLC25A35, NDUFS4, MRPS24, ASPNAT, ACSF2, SDHAF3, ACADSB, ARMCX1, BLOC1S1, POLB, POLG2, UQCRB, COX8A, SLC30A9, TIMM29, ATP5PF, MRPL1, ACSM3, NLN, PEX11B, BPHL, ATPAF1, SLC25A26, THG1L, PRKN, AASS, XPNPEP3, OPA1, OXLD1, FASTKD4, SSBP1, TAMM41, SQOR, VDAC2, GTPBP10, DDX28, MRPL37, NFU1, ATP5F1C, SLC25A24, NDUFAF2, MCCD1, FUNDC2, NIPSNAP3B, MFF, QTRT1, DMGDH, SLC25A44, CPT2, MALSU1, ACSS1, EPHX2, CHCHD5, MTERF2, NAXD, SPHK2, PTGR3, MRPS35, SOD2, ALDH5A1, CRYZ, SUCLG2, NAXE, PABPC5, GATC, ISCU, MIEF2, CHCHD6, UQCRQ, SEPTIN4, BIK, PXMP2, ACADVL, AIFM1, NDUFB2, BBC3, MRPS27, ATP5ME, MTRF1, NIT1, ETFDH, CAT, POLG, RAB5IF, BCL2, COQ8A, MUL1, MRPS5, RDH14, MGARP, COQ3, TMEM205, SLC25A41, NDUFA10, GLDC, MRPL58, COX6B2, NDUFC2, DMPK, LETMD1, LYRM2, DNAJC30, LETM2, TSPO, CDK5RAP1, YARS2, IDH3G, MOCS1, DNAJC28, ME3, NDUFB4, SDSL, UQCC1, NDUFS7, FAM185A, MRPL21, MRPL46, COQ10A, MIEF1, MDH2, MRPS21, USP30, FTH1, PPTC7, MAVS, ATP5PB, NARS2, MPV17, ROMO1, PNKD, ARMCX3, ATP5PD, ECHDC3, ABCB6, ATP5F1D, NDUFB1, TRMT1, STAR, ALDH18A1, THEM4, CPS1, ETFBKMT, FH, SUCLG1, RARS2, ACADS, PDHA2, LONP1, SLC25A47, MRPL22, EFHD1, MRPL55, LIPT1, ACSM4, OCIAD2, PYURF, HTATIP2, ALAS2, PREPL, OPA3, ABCD2, NDUFS8, SLC25A29, METTL15, SLC25A25, COA8, SLC25A48, HADHB, BAK1, TIMM22, OXR1, DNAJC15, HIGD1A, FABP1, MCU, TOP1MT, NDUFB9, FDXR, SLC25A32, NSUN2, ACSM5, MRPL13, GPT2, NFS1, MTERF3, DELE1, DNM1L, SLC25A52, PLGRKT, NAGS, NDUFB3, SLC25A12, DNAJA3, DECR1, AGK, ETHE1, TIMM17A, LRPPRC, ECHDC2, PYCR2, MRPS26, LACTB2, REXO2, KYAT3, MRPL54, MPV17L, BCKDHB, PDPR, NDUFA11, COX7A2L, MTFR2, PDHX, IMMP1L, RPUSD4, ACACA, MCRIP2, GLYCTK, PICK1, ACSL6, DIABLO, PUSL1, TRNT1, NDUFAF3, TFAM, MGME1, PPA2, MRPL34, GRHPR, PARL, HSCB, RTN4IP1, LYRM7, GFM2, MRPS22, COMTD1, DLST, AFG3L2, MMADHC, PRORP, RPUSD3, MTPAP, MRPS18A, MRPL11, CYP27A1, NDUFAF6, NNT, PMPCA, AHCYL1, ACADL, SIRT4, TST, ATP23, NSUN3, HTD2, GLOD4, PDF, CPT1B, PLPBP, NDUFAF8, PNPO, SUOX, PDP2, ALDH7A1, PNPT1, TRMT10C, FOXRED1, TTC19, MRPL41, RNASEH1, BCL2L2, ALDH1L1, NIPSNAP3A, TIMM10, BDH1, GRPEL1, MRPL42, CHCHD10, FXN, GATM, GPAM, CEP89, ALKBH1, CRY1, FPGS, FAM162A, GOLPH3, OAT, AKR7A2, PDK3, SFXN3, DHRS2, MRPS15, CYP11A1, ENDOG, SIRT5, TXNRD1, MRPL15, CHCHD1, MLYCD, PDHB, DHODH, SFXN2, PRODH2, CMC1, CHCHD3, DLD, NRDC, SLC25A51, NUDT13, MRPS28, TIMM10B, NDUFA8, AMT, SPATA20, GRSF1, MRPL53, TDRKH, PCCB, CRLS1, PRDX6, MTIF2, OXNAD1, LIG3, METTL4, MTG2, ACAD10, ATP5MJ

Column: pnas.2317673121.sd02.xlsx-Mitocarta-Gene_ROSMAP_RNAseq_dlpfc
Genes (926): MRPL18, ACSL1, PTCD1, CS, MRPL33, ECSIT, ACAD11, COX14, FAM162A, PDHX, SLC25A45, ADCK1, CRY1, MCCC1, MRPL54, COX7A2L, ACOT2, CPOX, MRS2, GFM1, ECHDC3, TMEM65, NTHL1, MRRF, MTHFD2L, NDUFB1, TMEM126B, SLC25A41, CHCHD10, PEX11B, MUTYH, FASTKD5, SLC25A28, PPIF, CA5B, GTPBP10, PHB1, MRPL4, LRPPRC, CCDC90B, NDUFAF3, BCKDHA, MTFR1L, TFB2M, MTHFD2, FAM185A, LYRM1, MRPS28, IDH3A, SLC30A9, NDUFB2, IFI27, MTFP1, TCAIM, FASTKD2, SLC25A40, CMC4, BCKDHB, DNAJC28, NME4, MRPS22, MRPL10, CPT1A, ABCB8, LETMD1, SHMT2, NDUFAF7, FKBP8, PABPC5, PPTC7, THNSL1, DNAJC4, COA4, COA5, APOO, BID, MTG2, TMEM126A, PCCA, UQCRH, HOGA1, GLS, OXLD1, TOMM7, MISO1, SLC25A32, NDUFS8, LYRM4, DECR1, SLC25A16, AMACR, ACSS3, PDHA1, MPC1, GSTK1, BAX, TIMM13, COXFA4, DCXR, CLPP, MRPL43, ATAD1, DMGDH, AARS2, HSCB, TOMM20, MRPL40, MRPL57, PET117, TAMM41, UNG, DHTKD1, FDXR, GUF1, SLC25A12, HSD17B10, THEM4, RAB24, LIPT1, CYC1, ABCB6, PTPMT1, MPV17L2, NFU1, FLAD1, LDHB, CHCHD4, NDUFB11, CMC1, MPC2, PISD, ARF5, GDAP1, COASY, DLAT, COX4I1, SLC25A22, CLPX, ETFA, AK4, GOT2, SDHAF2, UQCRC1, TTC19, DHRS7B, PHYH, MRPL39, CEP89, HEBP1, MRPL27, MCCC2, MRPS10, COQ7, ECI2, LYRM7, CYP11A1, OGDHL, PDK2, MRPS14, MTIF3, PXMP2, BCL2L2, SFXN3, GPX1, METAP1D, ISCU, CISD1, ETFB, NT5DC3, IMMT, STOM, SLC25A25, COX7A1, SLC25A14, PIF1, GATM, AKAP10, ECHS1, SIRT5, TRMT1, TRUB2, PDK1, IBA57, NGRN, LARS2, TIMM10, LAP3, GLOD4, MRPL52, TXNRD2, DLD, MSRB2, MIMS2, HTRA2, UCP3, NARS2, GLYCTK, DGUOK, LETM2, TRMU, FUNDC2, TIMMDC1, MTFR1, UQCC4, MFN1, OPA1, NIPSNAP3B, PMAIP1, MRPL46, MRPS17, COX5B, RPUSD4, LETM1, MRPL34, NDUFS1, NDUFA3, NDUFB9, MGME1, MRPL19, NDUFV3, FHIT, ACLY, MRPL41, YARS2, TOP1MT, MFF, ME3, AIFM2, PDSS2, FTH1, IDE, GTPBP3, MRPL2, MIX23, DNAJC19, COQ10B, TRMT61B, PYCR2, TOMM40L, MGST3, PUS1, ACAA1, C6orf136, NUDT5, NLRX1, MRPS15, BOLA1, EFHD1, DNAJC11, IMMP1L, COX7C, COX20, COX17, CPT1B, PARK7, MRPL55, PRDX2, AKAP1, VDAC2, NDUFB10, GCDH, DHODH, DHX30, SPATA20, OCIAD2, PYURF, TXNRD1, NDUFB6, PDSS1, CKMT1A, DLST, PYCR1, NLN, MRPS23, MTIF2, AGK, TIMM10B, MTRF1, PRDX4, GLDC, COMT, TXN2, UQCRB, NOA1, SMDT1, MTX2, MRPL42, MICU2, COX11, TIMM9, PRODH, ATPAF2, SDSL, ALDH6A1, FARS2, HSDL2, CRYZ, PDE12, DARS2, NDUFA8, SFXN2, ACP6, SLC25A13, GCSH, ACSF3, ABCB7, BNIP3L, NDUFS4, ALDH7A1, SLC25A42, GADD45GIP1, MRPS26, PRSS35, UQCRQ, GATC, MSRB3, HSDL1, SLC25A29, OSGEPL1, MRPS6, SCO1, TIMM21, CYB5R3, SND1, MTX1, SPG7, METTL5, TRIT1, L2HGDH, ALDH4A1, MAVS, FASN, AADAT, CHCHD6, NDUFA1, NDUFB4, COQ2, CHCHD7, MRPS18C, SLC25A36, SLC25A1, CHCHD1, TOP3A, COA7, MRPL50, OPA3, MRPL20, ACADM, PDP2, HIBCH, AK2, NIT1, BNIP3, C5orf63, MRPL47, ABCD1, LIAS, MPST, SARS2, COX7A2, ACSM5, GFM2, PET100, ARL2, RPIA, GRPEL1, NSUN3, ALDH3A2, RFK, AMT, HINT3, BDH1, TUFM, GSR, NDUFAB1, NMNAT3, EPHX2, PPA2, POLG, MRPS16, PC, COQ3, EHHADH, ACADL, SFXN1, SURF1, PMPCA, SCO2, ACSS1, MGARP, ACAD10, ADHFE1, NDUFAF1, COQ6, TOMM34, MRPL53, DNA2, BCL2L13, HINT1, OXCT1, PCK2, TIMM44, MRPS11, ACAT1, ISOC2, FXN, MRPL37, IARS2, PTGES2, FAHD2A, QDPR, CMC2, HADHA, STX17, TOMM22, ALDH1B1, FDPS, RPUSD3, DNLZ, MRPS7, HAGH, MPV17, ABCB10, QRSL1, TRMT2B, COX5A, DBI, BCS1L, NDUFA12, UQCR11, LACTB, FUNDC1, SUCLA2, ISCA2, HSPD1, SUCLG2, OGG1, AIFM3, ACSF2, RHOT1, SLC25A11, ROMO1, NDUFS7, BCL2, SFXN4, PDF, COX6A1, PARL, ACADS, SNAP29, HMGCL, NDUFV2, DHRS4, ACADVL, TFB1M, MRPL24, NME6, SLC25A19, CYB5B, DNAJA3, PTGR3, MRPS12, ECI1, FIS1, ACAA2, CRLS1, TSTD1, ATAD3B, CLPB, SLC25A18, MRPL3, HADHB, SLC25A3, TIMM17A, SLC25A15, PPOX, ACOT13, MGST1, MRPL14, UCP2, SLC25A46, MRPL11, PNPO, AFG3L2, NFS1, HARS2, TRIAP1, OXSM, ECHDC1, ALDH18A1, NIPSNAP3A, DNM1L, ELAC2, ACACB, COX15, UQCR10, SLC25A24, HSPE1, SLC25A44, VWA8, MAOA, PINK1, PXMP4, MAOB, PHB2, SLC25A20, ME2, ARG2, ACAD9, MARS2, ABAT, BAK1, BLOC1S1, ADCK2, FASTKD1, AHCYL1, NUDT8, C2orf69, PAICS, RDH13, ACAD8, SLC25A34, FASTK, CROT, NDUFS6, MFN2, TIMM50, SLC25A30, STOML2, YBEY, CPS1, RNASEH1, GLRX5, REXO2, GLS2, MCAT, OXNAD1, DDX28, MRPL17, ATAD3A, CMPK2, OCIAD1, SUCLG1, MECR, HCCS, MTPAP, COX16, FASTKD4, MUL1, RDH14, CCDC51, NDUFA9, PDP1, GRHPR, SDHAF1, GRPEL2, CYP27A1, NUDT13, FH, ALKBH7, MRPL51, NUDT6, TARS2, MRPL1, NDUFA5, SPTLC2, VARS2, CBR4, DCAKD, PGS1, QTRT1, CAT, TIMM8A, GSTZ1, HDHD3, SFXN5, GPAM, NDUFV1, HEMK1, CPT2, MRPS18A, MTRF1L, MRPS24, SOD1, EXOG, DUT, PDK4, COQ5, AURKAIP1, NDUFS2, UQCRFS1, PTRH2, MRPL9, AASS, MRPS2, MRPL12, BAD, COX10, HSPA9, TMEM14C, LYRM2, VDAC3, PTRH1, NDUFAF6, FOXRED1, NDUFB8, MRPS9, SLC25A48, APOOL, NDUFS5, COX18, DHRS1, PANK2, OMA1, GPX4, PRDX5, COX7B, SLC25A43, TOMM5, AKR7A2, PCBD2, BCAT2, SSBP1, NT5M, TDRKH, EARS2, SLC25A26, ABCA9, PTCD3, SLC25A10, NME3, RTN4IP1, COX6C, TMLHE, TOMM6, ABCD2, ACADSB, OAT, TFAM, ALAS1, DMPK, PRELID1, DBT, RARS2, MRPL38, HTATIP2, SLC25A27, MCUR1, PNPLA8, ALDH9A1, SERHL2, PNPT1, GHITM, GRSF1, MRPS33, AGPAT5, SLC25A5, SUGCT, PITRM1, ALKBH1, NUBPL, TIMM8B, SOD2, PMPCB, NDUFB3, SLC25A39, MRPS5, NAGS, TIMCC, KMO, MTHFD1L, DUS2, STARD7, AUH, ACOT7, MICU1, NIT2, ACO2, TRAP1, DTYMK, TMEM205, MCEE, THG1L, TSPO, SUOX, OXR1, GTPBP6, RMND1, FBXL4, C1QBP, COA3, RMDN1, ENDOG, COA1, ACSL6, SPRYD4, MTG1, PRELID2, NDUFC2, MRPL13, COX8A, NDUFA6, YME1L1, AIFM1, NDUFC1, PRDX3, NNT, MTCH1, TST, FASTKD3, MRPL44, MPV17L, CKMT1B, SLC25A6, HSD17B4, PAM16, ETFDH, MIMS1, GPT2, PDK3, GLUD1, GCAT, MRPS30, SETD9, CRAT, BOLA3, COQ4, SPR, POLG2, RECQL4, NUDT19, BPHL, LYPLA1, ETHE1, ATPAF1, NEU4, SERAC1, MRPL30, TMEM70, ALDH5A1, TOMM40, TRNT1, BCL2L1, SDHA, ECH1, PICK1, TACO1, NBR1, MDH2, SLC25A38, RSAD1, MRPL16, PCCB, LACTB2, CHCHD5, NUDT2, NDUFS3, MRPL35, D2HGDH, SLC25A51, NDUFA10, DNAJC15, NDUFB7, ABCD3, SLC25A23, FPGS, OXA1L, IDI1, LDHD, SLC25A37, ACCS, GFER, HIGD1A, OGDH, ARMC10, MRPL48, ADCK5, FECH, IMMP2L, NDUFA13, UQCC2, CASP8, FAHD1, SDHD, SCP2, PLGRKT, OSBPL1A, PREPL, CHCHD2, ANGEL2, ECHDC2, TIMM17B, SDHC, COQ9, CHPT1, NIPSNAP1, TIMM22, AK3, RMDN3, PPM1K, PRDX6, NT5DC2, DNAJC30, SDR39U1, AGMAT, MTRFR, MRPS25, MRPS27, TK2, CHCHD3, ACOT9, LYPLAL1, COA6, UQCC1, PARS2, NIF3L1, CYCS, HIGD2A, CHDH, GOLPH3, MOCS1, NADK2, SARDH, LONP1, ISCA1, NDUFA2, SYNJ2BP, MIEF1, GLRX2, FKBP10, MRPL15, MMAB, ALDH1L1, GPD2, MRPS34, TEFM, IDH3B, CBR3, RBFA, SIRT3, KGD4, MRPL21, POLRMT, LYRM9, CCDC127, COMTD1, ALDH2, NDUFB5, STAR, TRMT10C, SUPV3L1, MSRA, C15orf61, DIABLO, SLC25A33, MRPL32, SLIRP, SAMM50, HIBADH, NUDT9, MCU, METTL8, TMEM186, FDX1, ABHD10, PTCD2, XPNPEP3, MTFMT, MTO1, TSFM, IDH2, TMEM11, TMEM177, CLYBL, MRPL49, PUSL1, NSUN4, COQ10A, PDHB, UQCRC2, COX6B1, ABHD11, RHOT2, MTCH2, HADH, BCKDK, POLDIP2, SIRT4, METTL15, CPT1C, NDUFA11, PGAM5, NDUFAF5, MRPL22, HINT2, DAP3, PDPR, MALSU1, METTL17, MIPEP, MRPS35, COX19, CKMT2, COX4I2, MRPS31, MMADHC, ALDH1L2, TMEM143, ERAL1, IVD, C8orf82, NDUFAF4, MRPL23, MTHFS, NDUFAF2, CARS2, MLYCD, WARS2, SLC25A35, MRPL28, SLC25A4, GUK1, IDH3G, SDHB, MRPL36, MACROD1

Column: pnas.2317673121.sd02.xlsx-Mitocarta-Gene_ROSMAP_RNAseq_pcc
Genes (928): AK4, PET100, MRPL40, BAD, MRPS22, REXO2, TOMM40, MICU1, MRPL46, TSPO, ALDH1L2, CLPP, NME4, ARG2, PYCR2, OXLD1, DHX30, TIMM13, UQCC4, NT5DC3, SCO2, NDUFAF7, ECSIT, SUPV3L1, FASTKD4, CPT2, TXNRD2, MIPEP, CARS2, MRPL24, DNAJC30, ABCA9, ACO2, TSFM, SAMM50, ALDH1L1, TRUB2, COX6B1, NGRN, GADD45GIP1, CCDC51, STARD7, MRPS14, GTPBP10, FKBP10, CBR3, AIFM2, NMNAT3, ACSS1, C2orf69, COX6C, TOMM6, VWA8, SFXN5, NDUFV1, MTX1, COX17, TFAM, COMT, TRMT1, TRMU, SLC25A6, HARS2, GCAT, ME3, DGUOK, HINT1, SUOX, PRODH, RFK, LARS2, TMEM177, HIGD1A, MRPS16, ACADM, CPT1A, OSBPL1A, PPA2, TIMM44, BCL2L1, SLC25A10, CRYZ, LYPLA1, NIPSNAP1, CPOX, HSPE1, SLC25A23, ME2, NDUFA9, ISCA2, MCEE, MRPS34, ACAA1, ABAT, FLAD1, MRPL10, SIRT5, ALDH9A1, GUF1, NDUFB5, TRNT1, LAP3, DDX28, KGD4, NAGS, DNAJC4, MRPL50, BLOC1S1, NDUFB9, GDAP1, DNM1L, MRPS27, PRDX4, AUH, BAK1, PDHA1, GLS2, ACLY, NIT2, MRPS15, GLS, VARS2, RDH14, NDUFA6, THEM4, BDH1, TIMM22, NFU1, MIMS2, LYRM2, PDK3, MCAT, MRPL17, TK2, MTIF2, AASS, MRPL4, DMGDH, OGG1, TST, APOOL, MCCC1, LIAS, FIS1, NUBPL, TRMT2B, MICU2, NDUFAF5, PEX11B, MALSU1, MRPS11, NDUFB4, FDXR, UQCC1, GLDC, SLC25A22, PTCD3, ACOT13, CYP11A1, ACADL, ATAD1, LDHD, NDUFS4, PCCB, TIMM50, NEU4, SLC25A24, C15orf61, COX15, CMC4, GFM1, MRPL34, IFI27, MRPL44, SLC25A4, COX7A1, PYCR1, TRIT1, MRS2, DHRS1, SLC25A13, PDE12, MRPL3, ABCD1, PISD, KMO, RBFA, NME6, OSGEPL1, HSD17B4, DUS2, RTN4IP1, MIEF1, FASTKD1, SLC25A37, SFXN2, LRPPRC, PNPLA8, PRDX3, TMEM126A, TMLHE, COX5A, NUDT6, RPIA, DECR1, CHCHD4, ALDH7A1, COA7, PYURF, FASTKD3, ACP6, C6orf136, HAGH, BOLA3, TFB1M, CHCHD7, SPRYD4, ABCD3, NUDT9, MRPS31, ABCB8, GLYCTK, NLRX1, DIABLO, LIPT1, SARS2, NDUFC2, GSTK1, OXSM, ACSM5, IMMP2L, MRPL53, BAX, FAHD2A, MRPL9, SLC25A34, CPT1C, UQCC2, PANK2, SLC25A25, FDX1, FASN, ALDH1B1, IDH2, ECHDC2, PGS1, UQCR11, AARS2, FUNDC2, GSR, MRPL28, NDUFA12, PUSL1, ECH1, ECI1, COQ10B, UCP2, DBT, COX6A1, ADHFE1, METTL17, GOT2, LETM2, RPUSD4, ALDH6A1, AKAP10, TRMT10C, DHODH, ADCK2, CMC1, SLC25A42, CKMT1A, MUTYH, HMGCL, CCDC127, MRPS17, NDUFA10, QDPR, MIX23, MRPL33, MACROD1, GPX1, MRPL57, SLC25A40, MFF, SOD1, TCAIM, SUCLA2, HIGD2A, METTL8, TRMT61B, ACSS3, CS, EFHD1, TIMM8A, OGDH, UQCRQ, DNAJC15, COX14, SLC25A41, DLD, CLYBL, MPC2, NT5DC2, MRPS24, NUDT2, COASY, TIMM9, COX7A2, PDHB, LDHB, NUDT19, THG1L, IARS2, MISO1, RHOT2, ALDH3A2, NIPSNAP3B, SFXN4, LYRM7, NME3, GCDH, ELAC2, MAOA, SLC25A5, SLC25A36, UQCRH, FKBP8, MIMS1, TRAP1, OXR1, ACAA2, COA1, MRPS23, ABCB10, FUNDC1, RDH13, HEMK1, MDH2, PDK4, MLYCD, METAP1D, ACAD8, NDUFS1, TAMM41, ALDH5A1, TARS2, MRPS18C, LONP1, SLC25A11, MCUR1, MRPS12, SDR39U1, ACOT9, GATC, HADH, SIRT3, DCAKD, MPST, PINK1, OPA3, CHCHD10, BCKDHB, MRPS25, NDUFB2, YME1L1, NDUFA13, RNASEH1, MTFMT, HSPD1, SERHL2, ADCK5, UCP3, EHHADH, BCAT2, STOM, NDUFB10, MRPL32, TOMM5, ETFB, ATPAF1, AGPAT5, ARMC10, SLC25A45, FAHD1, POLRMT, PDP1, STOML2, COQ6, MTHFS, CRY1, NBR1, ACADS, MSRA, LYPLAL1, NDUFA5, NDUFAB1, COQ9, TFB2M, IVD, MPC1, MRPL1, GFER, GRSF1, COXFA4, UQCRC1, CYC1, METTL5, PARK7, L2HGDH, GHITM, SLC25A20, NDUFS2, MRPL35, NDUFB1, FDPS, NARS2, PMPCB, SFXN3, DAP3, ACAT1, ALKBH7, UNG, NDUFB11, MTCH2, SYNJ2BP, CMC2, FH, PTCD1, MMAB, MECR, ECI2, LACTB2, PTRH1, QTRT1, SLC25A39, D2HGDH, TEFM, PTGR3, GCSH, MRPS35, COX7A2L, TIMM17B, SLC25A43, PMPCA, APOO, OGDHL, CPS1, SLC25A27, NDUFC1, NDUFA8, DUT, RMDN3, EXOG, DNAJC28, PAM16, ECHDC3, ACCS, GLOD4, PXMP2, YBEY, PPTC7, MGME1, PARS2, PDF, PICK1, RMND1, OCIAD2, SDHD, MRPL2, PMAIP1, NDUFA2, ARL2, GUK1, OXA1L, NDUFS5, NDUFB7, SETD9, NDUFAF2, BNIP3L, MRPS26, COA5, DARS2, MRPL12, HSD17B10, DTYMK, MRPL55, SDHC, MTHFD1L, BOLA1, YARS2, DNAJC19, SHMT2, ALDH18A1, MTG2, C8orf82, TIMM10, PNPO, SLC25A48, SPG7, PGAM5, COX4I2, IDH3A, HTATIP2, SCO1, MGARP, PNPT1, MRPL14, CHPT1, IDH3G, EARS2, NSUN3, C1QBP, PRSS35, AGMAT, CYB5B, COQ5, MRPS2, DNLZ, UQCRC2, ALAS2, TOP3A, SCP2, CA5B, CPT1B, MRPL52, COQ10A, PET117, TIMCC, DLAT, SLC25A19, DNAJA3, ECHDC1, MRPS18A, NIF3L1, COQ2, MRPS5, FASTKD2, MTG1, FHIT, TIMMDC1, MTFR1, MRPL37, BNIP3, PRDX6, NUDT13, MRPL18, GRPEL1, QRSL1, NTHL1, MRRF, CHCHD6, MRPL47, NDUFB3, MSRB2, NDUFAF4, NDUFS8, SLC25A33, COQ4, SLC25A1, SLC25A44, CEP89, TMEM126B, HADHA, PTPMT1, COX4I1, PRELID2, ECHS1, MRPL38, PTRH2, SPTLC2, SLC25A14, BPHL, MRPS9, HEBP1, MRPS33, COX8A, HSDL2, RECQL4, HIBCH, HADHB, FECH, LYRM9, ISCU, WARS2, PXMP4, NDUFV2, HSPA9, AIFM3, SFXN1, TSTD1, FBXL4, HIBADH, BCS1L, TMEM70, COA3, ERAL1, GTPBP6, SUCLG2, DHTKD1, CISD1, CLPB, SERAC1, MTFR1L, SLC25A30, HCCS, TIMM10B, COX7B, ACOT7, TTC19, PDK1, NUDT8, MRPL11, SPR, OAT, BCL2L13, PRDX5, ATPAF2, HOGA1, PRELID1, MFN1, AMT, PCK2, SUGCT, NDUFAF3, PTCD2, MRPL20, ABHD11, CYP27A1, PDSS2, UQCRB, TMEM143, AMACR, MRPS10, MRPL36, ARF5, NDUFS3, FARS2, PLGRKT, ACADSB, LYRM1, PCBD2, PC, COA6, RARS2, TIMM21, AKAP1, ETHE1, SUCLG1, SLC25A16, COX19, GPD2, UQCR10, HSDL1, MTRF1L, POLG, PPM1K, COX5B, OXCT1, LACTB, MRPL54, RMDN1, XPNPEP3, ROMO1, SLC25A35, SLC25A28, MUL1, CCDC90B, SLC25A38, ETFDH, PCCA, ALAS1, COX20, NADK2, TOMM40L, ALDH2, NDUFB8, MRPL43, AK2, MRPS7, CASP8, ALKBH1, NIT1, ACADVL, MPV17, MGST3, PHB2, ACSL1, IDI1, ACSL6, TACO1, IBA57, PHYH, SDSL, ABCB6, MRPL16, CHDH, RPUSD3, NDUFS6, LIPT2, AFG3L2, COQ3, NDUFAF6, NFS1, PHB1, ACAD11, VDAC3, GRHPR, DBI, AGK, SARDH, STX17, MGST1, COX18, MRPL19, PAICS, MRPS30, MPV17L, COX7C, IDH3B, PDPR, TMEM65, CRLS1, CLPX, GTPBP3, CMPK2, NDUFS7, HINT2, MRPL30, ISOC2, GOLPH3, MFN2, AK3, MRPL21, NDUFA3, EPHX2, DMPK, PRDX2, NSUN4, ALDH4A1, SLC25A12, ANGEL2, BCKDHA, NDUFAF1, ABCD2, RHOT1, ABHD10, SSBP1, THNSL1, GLUD1, AADAT, COX11, CYCS, SLC25A26, AIFM1, SLC25A32, IDE, TDRKH, CKMT2, TXNRD1, MRPL23, TOMM7, GLRX2, MAVS, MTRFR, MRPS6, BCKDK, STAR, MRPL42, ACOT2, NDUFV3, MTHFD2L, SLIRP, AHCYL1, COA4, NLN, ISCA1, SOD2, DNA2, NDUFA1, VDAC2, MRPL41, HDHD3, HTRA2, ETFA, MPV17L2, ADCK1, TIMM8B, POLDIP2, MTRF1, PABPC5, TOMM22, GPX4, PPIF, PDP2, MRPL22, PPOX, SDHAF1, SDHA, IMMT, MARS2, AKR7A2, SDHB, LYRM4, ENDOG, SLC25A46, SPATA20, COX10, DCXR, NOA1, GATM, PDK2, TMEM205, MRPL39, OCIAD1, COMTD1, LETM1, PDSS1, PDHX, NDUFA11, MMADHC, MCU, NIPSNAP3A, PTGES2, GPAM, FTH1, MRPL15, HINT3, FAM185A, MTO1, DNAJC11, BCL2, NUDT5, ACAD10, CBR4, CYB5R3, TMEM14C, CHCHD5, MTHFD2, TMEM186, MRPL51, TMEM11, MRPL13, HSCB, NT5M, TRIAP1, RSAD1, DLST, PITRM1, ATAD3B, PUS1, C5orf63, TOMM20, UQCRFS1, SLC25A15, ABCB7, MTCH1, MOCS1, GFM2, MSRB3, DHRS4, GLRX5, GRPEL2, SLC25A18, DHRS7B, SIRT4, COX16, MRPL48, TIMM17A, CAT, NDUFB6, ACACB, LETMD1, SLC25A3, FPGS, ACSF3, FASTKD5, FASTK, SMDT1, NNT, MRPL49, MTPAP, OPA1, ACAD9, OXNAD1, TUFM, ACSF2, BCL2L2, SLC25A29, SLC30A9, SURF1, MCCC2, MTIF3, CROT, CKMT1B, SLC25A51, BID, MAOB, MRPS28, IMMP1L, MTFP1, CRAT, FAM162A, TOMM34, GSTZ1, SND1, ATAD3A, TOP1MT, PREPL, GPT2, AURKAIP1, FXN, SDHAF2, CHCHD2, TXN2, MTX2, CHCHD1, RAB24, PARL, METTL15, MRPL27, COQ7, SNAP29, PIF1, FOXRED1, CHCHD3, POLG2, OMA1
